Paper: PMC5655668 (part 2 of 3)
Gene lists read by software from the paper's tables and supplementary files (Rummagene). Names were converted to human gene symbols, whatever the organism studied; row order is not kept.

Column: 41467_2017_1153_MOESM4_ESM.xlsx-PD-0325901-symbol
Caption: We developed a meta-analysis pipeline enabling identification of molecular features predictive of sensitivity to **1**  Supplementary Data 1
Genes (1278): ABAT, ABCC8, ABCG4, ABHD14A-ACY1, ABO, ACAP1, ACAP2, ACBD7, ACLY, ACOT11, ACOX2, ACSS2, ACTN1, ACY1, ADAMTS8, ADAMTSL1, ADAP1, ADGRB3, ADGRE2, ADGRE5, ADGRG6, ADGRV1, ADORA2B, ADSS1, AFF2, AGO3, AGPAT2, AGRN, AGTRAP, AHNAK, AIF1, AKIRIN2, ALDH3B1, ALDH5A1, ALDOA, ALMS1, ALPL, ALS2CL, AMPH, ANKRD55, ANKS1B, ANTXR2, ANXA1, ANXA2, ANXA4, APBB1IP, APCDD1, APLP2, APOBEC3C, APOBR, APOC1, APOC2, APP, ARAF, ARAP3, AREG, ARF5, ARHGAP12, ARHGAP18, ARHGAP30, ARHGAP33, ARHGAP9, ARL17A, ARL17B, ARL3, ARMH4, ARPP21, ASAH1, ASB16, ASL, ASTN1, ATAD1, ATAT1, ATCAY, ATF7IP, ATG2B, ATP13A4, ATP1A3, ATP2A1, ATP2B2, ATP6V1G2, ATP8A1, ATRN, ATRNL1, ATXN2L, AUTS2, AVPI1, B3GNT3, BACH2, BAG3, BAIAP2, BAIAP2L1, BARD1, BAZ1B, BCL11A, BCL2A1, BCL7A, BCOR, BEND3, BEND4, BEND5, BEST3, BHLHE23, BLK, BOC, BPI, BRAF, BRICD5, BSN, BTBD17, BTBD19, BTD, C10orf143, C11orf21, C14orf132, C19orf33, C1QL3, C20orf204, C21orf58, C21orf91, C2CD2, C2CD3, C2orf42, C2orf92, C3AR1, C4orf46, C5orf34, C8orf58, C9orf72, CA2, CABLES2, CACNA1A, CACNA1B, CACNA1C, CACNA2D2, CACNB2, CADM1, CADPS, CALY, CAMK2B, CAMK4, CAMKV, CAND2, CAPN2, CAPN3, CARD6, CARMIL2, CARMIL3, CASC3, CASD1, CASP4, CAST, CATSPER1, CAVIN4, CBFA2T2, CBFA2T3, CBX1, CBX5, CCDC110, CCDC117, CCDC120, CCDC136, CCDC163, CCDC177, CCDC28B, CCDC68, CCDC88C, CCKBR, CCM2L, CCND1, CCP110, CD151, CD207, CD247, CD2BP2, CD300A, CD300C, CD302, CD44, CD52, CD63, CD68, CD72, CD79A, CD79B, CDCA8, CDH8, CDK14, CDK5R2, CDKAL1, CDKN2C, CEACAM1, CECR2, CELF1, CELF3, CEMIP2, CEND1, CENPC, CENPP, CEP44, CEP97, CEPT1, CES3, CFH, CFP, CHGA, CHN2, CHODL, CHRNA3, CHRNB2, CHRNB4, CHST8, CIAO3, CIB1, CLASP1, CLDN1, CLDN12, CLDN5, CLEC16A, CLIC1, CLIP3, CLMB, CLSPN, CLSTN2, CMTM7, CMTR1, CNBD2, CNIH2, CNKSR2, CNR1, CNTFR, CNTN2, CNTN4, COL9A2, COMT, COQ7, CPEB3, CPNE5, CPNE8, CPT1C, CREB1, CREBBP, CREG2, CRMP1, CRYAB, CSF3R, CSRNP3, CST3, CSTB, CTBS, CTNNA1, CTNNBIP1, CTNND1, CTNND2, CTSA, CTSB, CTSC, CTSD, CTSL, CTXN2, CXCL8, CXCR4, CXXC4, CYFIP1, CYFIP2, DAND5, DAPL1, DCBLD2, DCHS1, DCK, DCLK2, DDHD1, DDOST, DDX25, DDX6, DENND1B, DENND2A, DGKB, DGKE, DGKG, DGKH, DHX32, DISP3, DLG2, DLGAP3, DMAP1, DMC1, DMTF1, DMWD, DNAAF3, DNAI1, DNAJB13, DNAJB5, DNAJC17, DNAJC27, DNALI1, DNASE1, DNASE1L2, DOCK5, DOCK8, DOK6, DPF1, DPYSL5, DRAM1, DRAXIN, DRC4, DSCAML1, DTX1, DUSP26, DUSP3, DUSP5, DUSP6, DYDC2, DYM, DYNLT2B, E2F1, E2F2, E4F1, EBF1, EFS, EGFL7, EHBP1L1, EHMT1, EIF2AK3, ELAPOR1, ELAVL1, ELAVL2, ELAVL3, ELK1, ELK3, ELL3, ELMO1, EMILIN3, EML2, EML5, EML6, EMP1, ENHO, ENOX1, EOGT, EPHA1, EPHA2, EPM2A, EPRS1, EPS15L1, ERCC4, ERICH5, ERMN, ERO1A, ERRFI1, ETV4, ETV5, EXOG, EZH2, FAH, FAIM2, FAM111B, FAM120C, FAM131A, FAM13C, FAM163B, FAM193A, FAM227A, FAM76A, FANCC, FBLN7, FBN3, FBRS, FBXL13, FBXO10, FBXO42, FBXO48, FBXO5, FBXW5, FCAR, FCER1G, FCGR1A, FCGR2A, FCHO1, FCHO2, FCHSD2, FERMT1, FGR, FMN2, FNDC3B, FNDC5, FOSL1, FOSL2, FOXB2, FOXN3, FOXN4, FOXP4, FRMPD3, FRRS1L, FSCN3, FUCA2, FURIN, FXYD5, FYB1, GABRB3, GABRQ, GABRR2, GADD45G, GALE, GALNT8, GBGT1, GCSAM, GDAP1, GDAP1L1, GDF15, GDI1, GEMIN2, GFRA1, GKAP1, GLCCI1, GLMP, GNA13, GNA15, GNAZ, GNB3, GNG13, GNG5, GNGT2, GNMT, GNPDA1, GPAT3, GPC2, GPD2, GPR137, GPR137C, GPR173, GPR179, GPR6, GPR75, GPRASP1, GPRIN1, GPX1, GRAP, GRIA2, GRIK3, GRIPAP1, GRM2, GRM4, GSAP, GSN, GSS, GSTO1, GTPBP1, GTPBP3, H2AJ, HADHB, HAL, HAUS5, HCFC1, HCN4, HDIP1, HECA, HECTD4, HEPACAM2, HEXA, HEXB, HLA-DOA, HMGA2, HPCA, HPCAL1, HRH2, HRH3, HSD17B10, HSD17B6, HSDL1, HSF2, HSP90B1, HTATSF1, HTR6, HUNK, HUWE1, ICA1L, IER3, IFFO2, IFNA5, IGF1R, IGF2BP2, IGFBPL1, IKZF1, IKZF3, IL11RA, IL13RA1, IL16, IL1RAP, IL6R, ILF3, IMMP2L, INA, INO80E, INPP5B, INSM1, IPO13, IQCC, IRAG2, IRAK1BP1, ISG20, ITGA2, ITGB4, ITPRIPL1, ITPRIPL2, JAK3, JAKMIP1, JAKMIP2, JAM2, JRK, KALRN, KANK1, KANTR, KAT6B, KATNAL2, KCNA6, KCNB2, KCNC1, KCND1, KCNH7, KCNJ4, KCNJ5, KCNK12, KCNK4, KCNMB2, KCNN3, KCNN4, KCNQ2, KCTD8, KDM2B, KHDC1, KHDRBS2, KIF1A, KIF24, KIF5A, KIF5C, KIFC1, KLC2, KLF11, KLF12, KLF3, KLHDC3, KLHL11, KLHL14, KLHL15, KLHL32, KLK6, KLRF1, KMT2A, KMT2C, KMT2E, KRAS, KRT18, KRT8, KRTAP10-1, KSR2, LACTB2, LAIR1, LAMB3, LCK, LCP2, LDLR, LDLRAD4, LDLRAP1, LGALS3, LGALS9, LGI2, LHX9, LIF, LINGO1, LIPH, LIX1, LMNA, LPCAT2, LRCH2, LRCH3, LRFN2, LRG1, LRP10, LRP2BP, LRP5, LRPAP1, LRRC37B, LRRN1, LRRN2, LTA, LTBR, LUC7L, LXN, LY6E, LY6G6D, LYSMD1, LYZ, LZTS1, M1AP, M6PR, MACF1, MACO1, MAFA, MAFF, MAGED4, MAGED4B, MAGI2, MAP1A, MAP4K1, MAP6, MAP7D1, MAPK10, MAPK8IP2, MAPRE2, MARVELD1, MBD1, MCEMP1, MCF2L2, MCM9, MCTP1, MDH1B, MED12L, MEGF11, MEX3D, MFSD2A, MGAT3, MGAT4B, MGST1, MICALL2, MIXL1, MLANA, MLC1, MLKL, MLLT11, MMP14, MMP24OS, MPPED2, MPZL2, MR1, MROH8, MRPS27, MS4A3, MSANTD3-TMEFF1, MSH6, MSI1, MSL2, MTMR1, MTMR11, MTMR7, MTOR, MYDGF, MYEF2, MYEOV, MYL12A, MYL12B, MYL6, MYO1E, MYO1F, MYRIP, MZB1, N4BP3, NABP2, NACAD, NACC2, NAP1L4, NAV3, NBEA, NBPF12, NCAN, NCAPH2, NCEH1, NCOA1, NCOA5, NECAB2, NECTIN2, NELL2, NEMP1, NEURL4, NEUROD1, NEUROG2, NEXMIF, NFASC, NFATC4, NHLH1, NIBAN2, NIBAN3, NIN, NIPAL1, NIPBL, NISCH, NKAIN1, NLRC3, NLRP3, NMB, NOL4, NONO, NPAS2, NPBWR2, NPC2, NQO1, NREP, NRF1, NRG4, NRXN1, NRXN2, NSD3, NSL1, NT5E, NTN3, NUDT10, NUDT13, NXF1, NXF3, NXPH2, OAF, OGDH, OR13A1, OR1L3, OR2B11, ORAI3, OTUD3, OTUD5, OVOL3, P2RX1, P2RY2, P2RY8, P4HB, PABIR3, PACSIN3, PALM, PANO1, PARP1, PARP16, PAX5, PBRM1, PCBP3, PCDH12, PCDH19, PCDH8, PCLO, PCNT, PCP4, PCTP, PDE1A, PDIA5, PDXP, PELI1, PHACTR2, PHF20L1, PHF21A, PHF21B, PHF8, PHKG2, PHLDA1, PHLDA2, PHYHD1, PIANP, PIAS2, PIK3CB, PIN1, PITHD1, PKD1, PKM, PLA2G4A, PLAU, PLAUR, PLCG1, PLD1, PLEC, PLEK2, PLEKHB2, PLEKHG4B, PLEKHO1, PLOD3, PLPP2, PLPPR4, PLS3, POGZ, POLA1, POLA2, POLR2F, PON2, POU2AF1, POU2F2, POU6F2, PPARG, PPFIA2, PPIB, PPIL2, PPM1E, PPP1R16B, PPP1R3E, PPP1R3F, PPP2R3B, PPP3CB, PRAM1, PRDM2, PRDM8, PREPL, PREX2, PRG2, PRKAR2B, PRKRIP1, PRLHR, PRNP, PROCA1, PROCR, PROSER2, PRPH, PRR14, PRR3, PRR36, PRRT3, PRSS53, PRSS57, PRUNE1, PSD, PTPN12, PTPRC, PTPRCAP, PTPRH, PTPRN, PTPRU, PURG, PVR, PVRIG, PXN, PYGL, QSOX1, RAB11FIP3, RAB30, RAB33B, RAB39B, RAB3GAP1, RAB9B, RABEP2, RABGAP1L, RADX, RAI2, RALB, RALGAPA1, RALGPS1, RAMP2, RANBP6, RAP2B, RASGEF1B, RASGRP1, RBBP4, RBBP6, RBM10, RBM38, RBMS3, RC3H2, RCAN2, RCSD1, REEP1, RFTN1, RFXAP, RGS13, RGS20, RGS7, RGS9, RHBDD3, RHBDF1, RHBDL3, RHOC, RHOF, RHOG, RHOH, RHOXF1, RIC3, RIIAD1, RILP, RIMS3, RIMS4, RIN1, RIN3, RLF, RMC1, RNASE2, RNASET2, RNF149, RNF150, RNF187, RNF38, RNF40, RNPEP, ROR2, RPS27L, RPS6KA4, RSPH4A, RTN2, RUBCN, RUFY3, RUNDC3A, RUNDC3B, RUNX1T1, RWDD1, RXFP3, RXRA, S100A11, S100A16, S100A4, S100A6, S100P, S100PBP, SACK1A, SACK1H, SALL2, SAMD1, SAP30, SARM1, SASH3, SAT1, SBF1, SBK1, SCAI, SCG3, SCMH1, SCML2, SCN1A, SCN3A, SCN3B, SCN4B, SCRT1, SDCBP, SDK1, SDK2, SDSL, SELENOV, SEMA4B, SEMA4D, SENP1, SENP2, SENP5, SEPHS1, SEPTIN1, SEPTIN10, SEPTIN3, SEPTIN6, SERF1B, SERPINB1, SERPINB5, SERPINB6, SETD1A, SEZ6, SEZ6L, SFI1, SFXN3, SH3GL2, SH3KBP1, SH3TC2, SHC1, SHC4, SHISA8, SHPRH, SIAE, SIM1, SIRPB1, SIRT1, SIT1, SIX2, SIX6, SLAIN1, SLAMF9, SLC12A5, SLC16A3, SLC16A5, SLC20A1, SLC24A5, SLC25A3, SLC25A51, SLC28A3, SLC29A4, SLC2A9, SLC35D2, SLC45A4, SLC4A8, SLC5A2, SLC75A1, SLC7A14, SLCO1B3, SLIT1, SLX4, SMAD3, SMAD4, SMAD9, SMAGP, SMARCA5, SMARCC2, SMC1A, SMIM3, SMIM45, SMIM8, SMOX, SMPD3, SNX22, SNX29, SNX33, SNX9, SOCS7, SOS1, SOS2, SOX1, SOX11, SOX6, SP4, SPATA12, SPATA20, SPATS2L, SPECC1L, SPEN, SPHK1, SPIB, SPINDOC, SPR, SPRED1, SPRY2, SPRY4, SPSB4, SRRM3, SRSF10, SRSF12, SRXN1, SSBP2, SSH1, SSTR2, ST18, ST6GAL2, ST6GALNAC5, ST8SIA2, STAC2, STAP1, STAR, STARD9, STEAP1, STEAP2, STEAP3, STK32A, STMN1, STOM, STRBP, STX1B, STXBP5L, SUCLG2, SUMF1, SURF4, SYN1, SYN2, SYNDIG1, SYNE1, SYNE2, SYNGAP1, SYNGR1, SYNGR4, SYNRG, SYT11, SYT7, TACC2, TAF11, TAF5, TAGLN3, TAOK2, TARDBP, TBC1D10B, TBC1D24, TBCCD1, TCEAL2, TCEAL5, TCEANC, TCF3, TCF4, TCF7L2, TCL1B, TCN1, TEDC2, TENT4A, TESK1, TFDP2, TFEC, TFPI, TGFA, TGFBR2, TGIF1, TGM5, THAP2, THAP8, THAP9, THTPA, TIFA, TIGIT, TIMELESS, TIMP1, TK2, TLCD3B, TLR4, TLR9, TLX2, TM4SF1, TMBIM1, TMC7, TMED3, TMED4, TMED7, TMEFF1, TMEM144, TMEM151B, TMEM179, TMEM210, TMEM223, TMEM25, TMEM38A, TMEM63A, TMEM63C, TMEM87A, TMEM8B, TMPRSS11E, TMSB15A, TMSB15B, TNFRSF10B, TNFRSF10D, TNFRSF12A, TNFRSF13C, TNFRSF1A, TNFSF13B, TNK1, TNRC6A, TNS4, TOM1L1, TOP3B, TOPBP1, TOR1AIP1, TOR4A, TOX, TPD52, TPD52L2, TRAPPC2, TRIM26, TRIM36, TRIM46, TRIOBP, TRIP10, TRIP6, TRMT13, TRMT9B, TRO, TRPM4, TRRAP, TSC2, TSPAN33, TSPO, TSPOAP1, TSPYL2, TSPYL4, TSR2, TTC24, TTC3, TTLL11, TUBA1A, TUBB2B, TUG1, TUNAR, TXLNB, TXNDC16, TXNRD2, TYROBP, TZMP1, UBE2QL1, UBN1, UBQLN2, UBTF, UBXN2A, UBXN7, UCP2, UCP3, UNC79, UPF3B, USP11, USP13, USP28, USP30, USP37, USP38, USP40, USP42, USP49, UTY, UXS1, VAMP2, VASH2, VASP, VMP1, VSIR, VWA5B2, WASF1, WDCP, WDPCP, WDR24, WDR62, WDR7, WDR76, WEE1, WNK3, WWTR1, XDH, XKR7, YBX3, YEATS2, YES1, YPEL1, ZAP70, ZAR1L, ZBED5, ZBTB5, ZBTB8B, ZC3H10, ZC3H12B, ZCCHC12, ZCCHC18, ZDHHC15, ZDHHC22, ZFAND4, ZFHX3, ZFP30, ZFP36L2, ZGLP1, ZGRF1, ZIC3, ZKSCAN8, ZMAT4, ZMIZ1, ZMIZ2, ZMYND10, ZNF101, ZNF107, ZNF138, ZNF14, ZNF142, ZNF157, ZNF184, ZNF212, ZNF250, ZNF253, ZNF273, ZNF318, ZNF33A, ZNF385B, ZNF407, ZNF41, ZNF423, ZNF439, ZNF445, ZNF48, ZNF493, ZNF497, ZNF500, ZNF518B, ZNF540, ZNF594, ZNF639, ZNF646, ZNF653, ZNF66, ZNF669, ZNF682, ZNF709, ZNF711, ZNF714, ZNF736, ZNF737, ZNF738, ZNF764, ZNF775, ZNF782, ZNF786, ZNF81, ZNF821, ZNF827, ZSWIM9, ZXDA, ZXDB, ZYX

Column: 41467_2017_1153_MOESM4_ESM.xlsx-PD-0325901-gene_id
Caption: We developed a meta-analysis pipeline enabling identification of molecular features predictive of sensitivity to **1**  Supplementary Data 1
Genes (1274): ABAT, ABCC8, ABCG4, ABHD14A-ACY1, ABO, ACAP1, ACAP2, ACBD7, ACLY, ACOT11, ACOX2, ACSS2, ACTN1, ACY1, ADAMTS8, ADAMTSL1, ADAP1, ADGRB3, ADGRE2, ADGRE5, ADGRG6, ADGRV1, ADORA2B, ADSS1, AFF2, AGO3, AGPAT2, AGRN, AGTRAP, AHNAK, AIF1, AKIRIN2, ALDH3B1, ALDH5A1, ALDOA, ALMS1, ALPL, ALS2CL, AMPH, ANKRD55, ANKS1B, ANTXR2, ANXA1, ANXA2, ANXA4, APBB1IP, APCDD1, APLP2, APOBEC3C, APOBR, APOC1, APOC2, APP, ARAF, ARAP3, AREG, ARF5, ARHGAP12, ARHGAP18, ARHGAP30, ARHGAP33, ARHGAP9, ARL17A, ARL17B, ARL3, ARMH4, ARPP21, ASAH1, ASB16, ASL, ASTN1, ATAD1, ATAT1, ATCAY, ATF7IP, ATG2B, ATP13A4, ATP1A3, ATP2A1, ATP2B2, ATP6V1G2, ATP8A1, ATRN, ATRNL1, ATXN2L, AUTS2, AVPI1, B3GNT3, BACH2, BAG3, BAIAP2, BAIAP2L1, BARD1, BAZ1B, BCL11A, BCL2A1, BCL7A, BCOR, BEND3, BEND4, BEND5, BEST3, BHLHE23, BLK, BOC, BPI, BRAF, BRICD5, BSN, BTBD17, BTBD19, BTD, C10orf143, C11orf21, C14orf132, C19orf33, C1QL3, C20orf204, C21orf58, C21orf91, C2CD2, C2CD3, C2orf42, C2orf92, C3AR1, C4orf46, C5orf34, C8orf58, C9orf72, CA2, CABLES2, CACNA1A, CACNA1B, CACNA1C, CACNA2D2, CACNB2, CADM1, CADPS, CALY, CAMK2B, CAMK4, CAMKV, CAND2, CAPN2, CAPN3, CARD6, CARMIL2, CARMIL3, CASC3, CASD1, CASP4, CAST, CATSPER1, CAVIN4, CBFA2T2, CBFA2T3, CBX1, CBX5, CCDC110, CCDC117, CCDC120, CCDC136, CCDC163, CCDC177, CCDC28B, CCDC68, CCDC88C, CCKBR, CCM2L, CCND1, CCP110, CD151, CD207, CD247, CD2BP2, CD300A, CD300C, CD302, CD44, CD52, CD63, CD68, CD72, CD79A, CD79B, CDCA8, CDH8, CDK14, CDK5R2, CDKAL1, CDKN2C, CEACAM1, CECR2, CELF1, CELF3, CEMIP2, CEND1, CENPC, CENPP, CEP44, CEP97, CEPT1, CES3, CFH, CFP, CHGA, CHODL, CHRNA3, CHRNB2, CHRNB4, CHST8, CIAO3, CIB1, CLASP1, CLDN1, CLDN12, CLDN5, CLEC16A, CLIC1, CLIP3, CLMB, CLSPN, CLSTN2, CMTM7, CMTR1, CNBD2, CNIH2, CNKSR2, CNR1, CNTFR, CNTN2, CNTN4, COL9A2, COMT, COQ7, CPEB3, CPNE5, CPNE8, CPT1C, CREB1, CREBBP, CREG2, CRMP1, CRYAB, CSF3R, CSRNP3, CST3, CSTB, CTBS, CTNNA1, CTNNBIP1, CTNND1, CTNND2, CTSA, CTSB, CTSC, CTSD, CTSL, CTXN2, CXCL8, CXCR4, CXXC4, CYFIP1, CYFIP2, DAND5, DAPL1, DCHS1, DCK, DCLK2, DDHD1, DDOST, DDX25, DDX6, DENND1B, DENND2A, DGKB, DGKE, DGKG, DGKH, DHX32, DISP3, DLG2, DLGAP3, DMAP1, DMC1, DMTF1, DMWD, DNAAF3, DNAI1, DNAJB13, DNAJB5, DNAJC17, DNAJC27, DNALI1, DNASE1, DNASE1L2, DOCK5, DOCK8, DOK6, DPF1, DPYSL5, DRAM1, DRAXIN, DRC4, DSCAML1, DTX1, DUSP26, DUSP3, DUSP5, DUSP6, DYDC2, DYM, DYNLT2B, E2F1, E2F2, E4F1, EBF1, EFS, EGFL7, EHBP1L1, EHMT1, EIF2AK3, ELAPOR1, ELAVL1, ELAVL2, ELAVL3, ELK1, ELK3, ELL3, ELMO1, EMILIN3, EML2, EML5, EML6, EMP1, ENHO, ENOX1, EOGT, EPHA1, EPHA2, EPM2A, EPRS1, EPS15L1, ERCC4, ERICH5, ERMN, ERO1A, ERRFI1, ETV4, ETV5, EXOG, EZH2, FAH, FAIM2, FAM111B, FAM120C, FAM131A, FAM13C, FAM163B, FAM193A, FAM227A, FAM76A, FANCC, FBLN7, FBN3, FBRS, FBXL13, FBXO10, FBXO42, FBXO48, FBXO5, FBXW5, FCER1G, FCGR1A, FCGR2A, FCHO1, FCHO2, FCHSD2, FERMT1, FGR, FMN2, FNDC3B, FNDC5, FOSL1, FOSL2, FOXB2, FOXN3, FOXN4, FOXP4, FRMPD3, FRRS1L, FSCN3, FUCA2, FURIN, FXYD5, FYB1, GABRB3, GABRQ, GABRR2, GADD45G, GALE, GALNT8, GBGT1, GCSAM, GDAP1, GDAP1L1, GDF15, GDI1, GEMIN2, GFRA1, GKAP1, GLCCI1, GLMP, GNA13, GNA15, GNAZ, GNB3, GNG13, GNG5, GNGT2, GNMT, GNPDA1, GPAT3, GPC2, GPD2, GPR137, GPR137C, GPR173, GPR179, GPR6, GPR75, GPRASP1, GPRIN1, GPX1, GRAP, GRIA2, GRIK3, GRIPAP1, GRM2, GRM4, GSAP, GSN, GSS, GSTO1, GTPBP1, GTPBP3, H2AJ, HADHB, HAL, HAUS5, HCFC1, HCN4, HDIP1, HECA, HECTD4, HEPACAM2, HEXA, HEXB, HLA-DOA, HMGA2, HPCA, HPCAL1, HRH2, HRH3, HSD17B10, HSD17B6, HSDL1, HSF2, HSP90B1, HTATSF1, HTR6, HUNK, HUWE1, ICA1L, IER3, IFFO2, IFNA5, IGF1R, IGF2BP2, IGFBPL1, IKZF1, IKZF3, IL11RA, IL13RA1, IL16, IL1RAP, IL6R, ILF3, IMMP2L, INA, INO80E, INPP5B, INSM1, IPO13, IQCC, IRAG2, IRAK1BP1, ISG20, ITGA2, ITGB4, ITPRIPL1, ITPRIPL2, JAK3, JAKMIP1, JAKMIP2, JAM2, JRK, KALRN, KANK1, KANTR, KAT6B, KATNAL2, KCNA6, KCNB2, KCNC1, KCND1, KCNH7, KCNJ4, KCNJ5, KCNK12, KCNK4, KCNMB2, KCNN3, KCNN4, KCNQ2, KCTD8, KDM2B, KHDC1, KHDRBS2, KIF1A, KIF24, KIF5A, KIF5C, KIFC1, KLC2, KLF11, KLF12, KLF3, KLHDC3, KLHL11, KLHL14, KLHL15, KLHL32, KLK6, KLRF1, KMT2A, KMT2C, KMT2E, KRAS, KRT18, KRT8, KRTAP10-1, KSR2, LACTB2, LAIR1, LAMB3, LCK, LCP2, LDLR, LDLRAD4, LDLRAP1, LGALS3, LGALS9, LGI2, LHX9, LIF, LINGO1, LIPH, LIX1, LMNA, LPCAT2, LRCH2, LRCH3, LRFN2, LRG1, LRP10, LRP2BP, LRP5, LRPAP1, LRRC37B, LRRN1, LRRN2, LTA, LTBR, LUC7L, LXN, LY6E, LY6G6D, LYSMD1, LYZ, LZTS1, M1AP, M6PR, MACF1, MACO1, MAFA, MAFF, MAGED4, MAGED4B, MAGI2, MAP1A, MAP4K1, MAP6, MAP7D1, MAPK10, MAPK8IP2, MAPRE2, MARVELD1, MBD1, MCEMP1, MCF2L2, MCM9, MCTP1, MDH1B, MED12L, MEGF11, MEX3D, MFSD2A, MGAT3, MGAT4B, MGST1, MICALL2, MIXL1, MLANA, MLC1, MLKL, MLLT11, MMP14, MMP24OS, MPPED2, MPZL2, MR1, MROH8, MRPS27, MS4A3, MSH6, MSI1, MSL2, MTMR1, MTMR11, MTMR7, MTOR, MYDGF, MYEF2, MYEOV, MYL12A, MYL12B, MYL6, MYO1E, MYO1F, MYRIP, MZB1, N4BP3, NABP2, NACAD, NACC2, NAP1L4, NAV3, NBEA, NBPF12, NCAN, NCAPH2, NCEH1, NCOA1, NCOA5, NECAB2, NECTIN2, NELL2, NEMP1, NEURL4, NEUROD1, NEUROG2, NEXMIF, NFASC, NFATC4, NHLH1, NIBAN2, NIBAN3, NIN, NIPAL1, NIPBL, NISCH, NKAIN1, NLRC3, NLRP3, NMB, NOL4, NONO, NPAS2, NPBWR2, NPC2, NQO1, NREP, NRF1, NRG4, NRXN1, NRXN2, NSD3, NSL1, NT5E, NTN3, NUDT10, NUDT13, NXF1, NXF3, NXPH2, OAF, OGDH, OR13A1, OR1L3, OR2B11, ORAI3, OTUD3, OTUD5, OVOL3, P2RX1, P2RY2, P2RY8, P4HB, PABIR3, PACSIN3, PALM, PARP1, PARP16, PAX5, PBRM1, PCBP3, PCDH12, PCDH19, PCDH8, PCLO, PCNT, PCP4, PCTP, PDE1A, PDIA5, PDXP, PELI1, PHACTR2, PHF20L1, PHF21A, PHF21B, PHF8, PHKG2, PHLDA1, PHLDA2, PHYHD1, PIANP, PIAS2, PIK3CB, PIN1, PITHD1, PKD1, PKM, PLA2G4A, PLAU, PLAUR, PLCG1, PLD1, PLEC, PLEK2, PLEKHB2, PLEKHG4B, PLEKHO1, PLOD3, PLPP2, PLPPR4, PLS3, POGZ, POLA1, POLA2, POLR2F, PON2, POU2AF1, POU2F2, POU6F2, PPARG, PPFIA2, PPIB, PPIL2, PPM1E, PPP1R16B, PPP1R3E, PPP2R3B, PPP3CB, PRAM1, PRDM2, PRDM8, PREPL, PREX2, PRG2, PRKAR2B, PRKRIP1, PRLHR, PRNP, PROCA1, PROCR, PROSER2, PRPH, PRR14, PRR3, PRR36, PRRT3, PRSS53, PRSS57, PRUNE1, PSD, PTPN12, PTPRC, PTPRCAP, PTPRH, PTPRN, PTPRU, PURG, PVR, PVRIG, PXN, PYGL, QSOX1, RAB11FIP3, RAB30, RAB33B, RAB39B, RAB3GAP1, RAB9B, RABEP2, RABGAP1L, RADX, RAI2, RALB, RALGAPA1, RALGPS1, RAMP2, RANBP6, RAP2B, RASGEF1B, RASGRP1, RBBP4, RBBP6, RBM10, RBM38, RBMS3, RC3H2, RCAN2, RCSD1, REEP1, RFTN1, RFXAP, RGS13, RGS20, RGS7, RGS9, RHBDD3, RHBDF1, RHBDL3, RHOC, RHOF, RHOG, RHOH, RHOXF1, RIC3, RIIAD1, RILP, RIMS3, RIMS4, RIN1, RIN3, RLF, RMC1, RNASE2, RNASET2, RNF149, RNF150, RNF187, RNF38, RNF40, RNPEP, ROR2, RPS27L, RPS6KA4, RSPH4A, RTN2, RUBCN, RUFY3, RUNDC3A, RUNDC3B, RUNX1T1, RWDD1, RXFP3, RXRA, S100A11, S100A16, S100A4, S100A6, S100P, S100PBP, SACK1A, SACK1H, SALL2, SAMD1, SAP30, SARM1, SASH3, SAT1, SBF1, SBK1, SCAI, SCG3, SCMH1, SCML2, SCN1A, SCN3A, SCN3B, SCN4B, SCRT1, SDCBP, SDK1, SDK2, SDSL, SELENOV, SEMA4B, SEMA4D, SENP1, SENP2, SENP5, SEPHS1, SEPTIN1, SEPTIN10, SEPTIN3, SEPTIN6, SERF1B, SERPINB1, SERPINB5, SERPINB6, SETD1A, SEZ6, SEZ6L, SFI1, SFXN3, SH3GL2, SH3KBP1, SH3TC2, SHC1, SHC4, SHISA8, SHPRH, SIAE, SIM1, SIRPB1, SIRT1, SIT1, SIX2, SIX6, SLAIN1, SLAMF9, SLC12A5, SLC16A3, SLC16A5, SLC20A1, SLC24A5, SLC25A3, SLC25A51, SLC28A3, SLC29A4, SLC2A9, SLC35D2, SLC45A4, SLC4A8, SLC5A2, SLC75A1, SLC7A14, SLCO1B3, SLIT1, SLX4, SMAD3, SMAD4, SMAD9, SMAGP, SMARCA5, SMARCC2, SMC1A, SMIM3, SMIM45, SMIM8, SMOX, SMPD3, SNX22, SNX29, SNX33, SNX9, SOCS7, SOS1, SOS2, SOX1, SOX11, SOX6, SP4, SPATA12, SPATA20, SPATS2L, SPECC1L, SPEN, SPHK1, SPIB, SPINDOC, SPR, SPRED1, SPRY2, SPRY4, SPSB4, SRRM3, SRSF10, SRSF12, SRXN1, SSBP2, SSH1, SSTR2, ST18, ST6GAL2, ST6GALNAC5, ST8SIA2, STAC2, STAP1, STAR, STARD9, STEAP1, STEAP2, STEAP3, STK32A, STMN1, STOM, STRBP, STX1B, STXBP5L, SUCLG2, SUMF1, SURF4, SYN1, SYN2, SYNDIG1, SYNE1, SYNE2, SYNGAP1, SYNGR1, SYNGR4, SYNRG, SYT11, SYT7, TACC2, TAF11, TAF5, TAGLN3, TAOK2, TARDBP, TBC1D10B, TBC1D24, TBCCD1, TCEAL2, TCEAL5, TCEANC, TCF3, TCF4, TCF7L2, TCL1B, TCN1, TEDC2, TENT4A, TESK1, TFDP2, TFEC, TFPI, TGFA, TGFBR2, TGIF1, TGM5, THAP2, THAP8, THAP9, THTPA, TIFA, TIGIT, TIMELESS, TIMP1, TK2, TLCD3B, TLR4, TLR9, TLX2, TM4SF1, TMBIM1, TMC7, TMED3, TMED4, TMED7, TMEFF1, TMEM144, TMEM151B, TMEM179, TMEM210, TMEM223, TMEM25, TMEM271, TMEM38A, TMEM63A, TMEM63C, TMEM87A, TMEM8B, TMPRSS11E, TMSB15A, TMSB15B, TMSB15C, TNFRSF10B, TNFRSF10D, TNFRSF12A, TNFRSF13C, TNFRSF1A, TNFSF13B, TNK1, TNRC6A, TNS4, TOM1L1, TOP3B, TOPBP1, TOR1AIP1, TOR4A, TOX, TPD52, TPD52L2, TRAPPC2, TRIM26, TRIM36, TRIM46, TRIOBP, TRIP10, TRIP6, TRMT13, TRMT9B, TRO, TRPM4, TRRAP, TSC2, TSPAN33, TSPO, TSPOAP1, TSPYL2, TSPYL4, TSR2, TTC24, TTC3, TTLL11, TUBA1A, TUBB2B, TUG1, TUNAR, TXLNB, TXNDC16, TXNRD2, TYROBP, TZMP1, UBE2QL1, UBN1, UBQLN2, UBTF, UBXN2A, UBXN7, UCP2, UCP3, UNC79, UPF3B, USP11, USP13, USP28, USP30, USP37, USP38, USP40, USP42, USP49, UTY, UXS1, VAMP2, VASH2, VASP, VMP1, VSIR, VWA5B2, WASF1, WDCP, WDPCP, WDR24, WDR62, WDR7, WDR76, WEE1, WNK3, WWTR1, XDH, XKR7, YBX3, YEATS2, YES1, YPEL1, ZAP70, ZAR1L, ZBED5, ZBTB5, ZBTB8B, ZC3H10, ZC3H12B, ZCCHC12, ZCCHC18, ZDHHC15, ZDHHC22, ZFAND4, ZFHX3, ZFP30, ZFP36L2, ZGLP1, ZGRF1, ZIC3, ZKSCAN8, ZMAT4, ZMIZ1, ZMIZ2, ZMYND10, ZNF101, ZNF107, ZNF138, ZNF14, ZNF142, ZNF157, ZNF184, ZNF212, ZNF250, ZNF253, ZNF273, ZNF318, ZNF33A, ZNF385B, ZNF407, ZNF41, ZNF423, ZNF439, ZNF445, ZNF48, ZNF493, ZNF497, ZNF500, ZNF518B, ZNF540, ZNF594, ZNF639, ZNF646, ZNF653, ZNF66, ZNF669, ZNF682, ZNF709, ZNF711, ZNF714, ZNF736, ZNF737, ZNF738, ZNF764, ZNF775, ZNF782, ZNF786, ZNF81, ZNF821, ZNF827, ZSWIM9, ZXDA, ZXDB, ZYX

Column: 41467_2017_1153_MOESM4_ESM.xlsx-17-AAG-symbol
Caption: We developed a meta-analysis pipeline enabling identification of molecular features predictive of sensitivity to **1**  Supplementary Data 1
Genes (505): ABCA12, ABCB1, ABCC2, ABCC3, ABCG2, ABLIM2, ACOX2, ACSL6, ADAMTS8, ADCY2, ADGRF5, ADGRL3, ADGRV1, AKR1B10, AKR1C1, AKR1C2, AKR1C3, AKT3, ALDH3A1, ALDH3A2, ALPL, AMPH, ANGPTL4, ANKRD24, ANKRD29, ANKRD6, ANO2, ANXA10, AP3B2, APBA2, APOBEC3B, AQP4, ARHGAP39, ARHGAP44, ARHGEF26, ARHGEF7, ARMH4, ARPP21, ASIC2, ATG7, ATP6V1G2, ATRNL1, AUTS2, AVPI1, B3GNT4, BACH2, BAG6, BCCIP, BCL2L12, BCL7A, BEST1, BEST3, BEX2, BEX4, BHLHE23, BLVRB, BNC2, BOC, BSN, BTBD17, C11orf86, C17orf100, C19orf84, C2CD4B, CA12, CACNA1F, CADM1, CADPS, CAMK2B, CAMSAP1, CARMIL2, CARNMT1, CASP8, CBFA2T2, CCDC92B, CCM2L, CD34, CDC42EP1, CELF4, CFAP210, CHGA, CHRNB2, CHST9, CIB1, CLDN5, CLEC11A, CNIH2, CNTFR, CNTN2, CNTN4, CPVL, CR2, CRMP1, CSGALNACT1, CSRNP3, CTXN2, CWC27, CXCR4, CXorf49, CYFIP1, CYP4F11, DAPK1, DCTN4, DCX, DDX21, DDX25, DEUP1, DIMT1, DISP3, DLGAP3, DLGAP4, DLL3, DMRT3, DNAJC6, DOCK9, DRD2, DSCAML1, DTNA, DTX1, DVL3, DYNLL1, DYRK1B, DZIP3, EFNB3, EID3, ELAPOR2, ELAVL3, ELN, EMC7, ENOSF1, ENPP4, ENPP5, ENTREP2, EOGT, EPCAM, EPHB1, EPHX1, ERLIN1, ESR2, F2RL2, FAM117A, FAM163B, FAM168A, FAM184A, FAT3, FBLN5, FBN3, FEV, FGF12, FGF14, FGF17, FHOD1, FILIP1, FOLR1, FOXB1, FRRS1L, FTL, FXYD6, FXYD6-FXYD2, FYN, G6PD, GAB2, GABRB3, GAL3ST3, GAP43, GCLM, GDAP1L1, GHITM, GLA, GLRX3, GNAO1, GNPNAT1, GPAT3, GPD2, GPR143, GPR158, GPR162, GPR37L1, GPR6, GPRASP1, GPRC5B, GRAMD1A, GRIA1, GRIK3, GRIK4, HCN4, HDAC6, HECW1, HFM1, HHIP, HMGCLL1, HMOX1, HPCAL4, HPD, HRH3, HUNK, HYDIN, IARS2, IDE, IER5L, IGDCC4, IGFBPL1, IGFN1, IGSF11, IKBKG, IL1R1, INSM2, IQSEC1, IQSEC2, IRAG2, JAKMIP2, JRK, KCNB1, KCNB2, KCNC1, KCNH7, KCNIP3, KCNJ6, KCNK4, KCNMB4, KCNN1, KCNT2, KCTD16, KDM4D, KIRREL3, KLF4, KLHDC8A, KLHL13, KLHL29, KPNA7, KRTAP5-5, KSR2, KYNU, LCK, LHFPL1, LHFPL5, LINGO2, LRCH2, LRRC4, LRRC9, LRRN1, LZTS3, MAFG, MAGEE2, MAGI2, MAP6, MAPK10, MARCHF11, MARCHF9, MEGF11, MGAT3, MKRN3, MLKL, MLPH, MMEL1, MMP24, MOCOS, MORN1, MORN5, MSI1, MTHFD2L, MTMR7, MYL12B, NACAD, NECAB2, NEFM, NELL2, NEURL1, NFASC, NFKB1, NHSL2, NKAIN1, NKAIN2, NOB1, NOL4, NOP10, NOSTRIN, NQO1, NRXN1, NRXN3, NSG2, NTF3, NTMT1, OCA2, OGDHL, OR13A1, OR9A2, OSGIN1, PACSIN1, PAIP2B, PAX5, PCDH17, PCDH8, PCLO, PCSK1N, PDE1A, PDE6B, PEX5L, PGBD5, PIPOX, PLD5, PNMA2, POU2AF1, POU2F2, POU4F1, POU6F2, PPFIA3, PPM1E, PPP1R16B, PPP2R2C, PRDM16, PRDX3, PRR36, PSD, PTGR1, PTPN12, PTPRD, PTRH1, PURG, RAB11FIP4, RAB26, RAB5IF, RAB6B, RAB9B, RAP1GAP2, RASGEF1B, RCAN2, REEP1, RIC3, RIN1, RIPOR2, RNF150, RNPEP, RRAGD, RTL4, RUNDC3A, RUNDC3B, RUNX1T1, S100A11, SALL2, SBK2, SCG3, SCGN, SCN2A, SCN3A, SCN8A, SCRT1, SDK1, SEC14L1, SEC14L5, SEC22A, SEC23IP, SELENOV, SEMA5B, SEMA6A, SEPTIN3, SERPINB6, SERTM1, SESN3, SEZ6, SHC1, SHC2, SHD, SHLD2, SIAH3, SIX6, SLAIN1, SLC16A3, SLC25A42, SLC34A2, SLC45A2, SLC4A8, SLC7A11, SLC7A14, SLC7A4, SLCO1A2, SLIT1, SMIM15, SMIM8, SMPD3, SNAP91, SNRPF, SORBS1, SORT1, SPHK1, SPOCK2, SPON1, SPPL2C, SPTB, SRGN, SRRM3, SRSF12, SRXN1, ST18, ST6GALNAC5, ST8SIA2, STK32A, STK33, STMN2, SUCLG2, SULF1, SULT4A1, SVOP, SYN1, SYNGR1, SYP, SYT14, SYT7, TAF9, TAGLN3, TAS2R39, TBK1, TCEAL5, TCIRG1, TDO2, TENM1, THAP4, TIMP1, TKT, TLCD3B, TLX1, TMCC2, TMEFF1, TMEM108, TMEM126B, TMEM170B, TMEM25, TMOD2, TMSB15B, TNFRSF10B, TNFSF9, TNIP3, TOR3A, TRIM36, TRIM67, TRPT1, TSHR, TSPAN11, TSPO, TTC23L, TUBB2B, TUNAR, TUSC3, TUT1, TXLNB, TXN, UGDH, UNC5A, UNC79, USP11, USP30, USP49, VANGL2, VEGFB, VSIG10L, VSIG2, VWA5B2, WDR36, WDR86, WIZ, XKR7, YPEL4, ZBTB12, ZBTB18, ZBTB22, ZBTB8B, ZDHHC22, ZFP3, ZIK1, ZNF157, ZNF208, ZNF253, ZNF292, ZNF396, ZNF415, ZNF420, ZNF43, ZNF439, ZNF491, ZNF493, ZNF506, ZNF529, ZNF549, ZNF559, ZNF559-ZNF177, ZNF560, ZNF607, ZNF610, ZNF627, ZNF66, ZNF665, ZNF676, ZNF682, ZNF708, ZNF714, ZNF727, ZNF737, ZNF738, ZNF793, ZNF829, ZNF853, ZNF875, ZNF98, ZSCAN31, ZSWIM3

Column: 41467_2017_1153_MOESM4_ESM.xlsx-17-AAG-gene_id
Caption: We developed a meta-analysis pipeline enabling identification of molecular features predictive of sensitivity to **1**  Supplementary Data 1
Genes (505): ABCA12, ABCB1, ABCC2, ABCC3, ABCG2, ABLIM2, ACOX2, ACSL6, ADAMTS8, ADCY2, ADGRF5, ADGRL3, ADGRV1, AKR1B10, AKR1C1, AKR1C2, AKR1C3, AKT3, ALDH3A1, ALDH3A2, ALPL, AMPH, ANGPTL4, ANKRD24, ANKRD29, ANKRD6, ANO2, ANXA10, AP3B2, APBA2, APOBEC3B, AQP4, ARHGAP39, ARHGAP44, ARHGEF26, ARHGEF7, ARMH4, ARPP21, ASIC2, ATG7, ATP6V1G2, ATRNL1, AUTS2, AVPI1, B3GNT4, BACH2, BAG6, BCCIP, BCL2L12, BCL7A, BEST1, BEST3, BEX2, BEX4, BHLHE23, BLVRB, BNC2, BOC, BSN, BTBD17, C11orf86, C17orf100, C19orf84, C2CD4B, CA12, CACNA1F, CADM1, CADPS, CAMK2B, CAMSAP1, CARMIL2, CARNMT1, CASP8, CBFA2T2, CCM2L, CD34, CDC42EP1, CELF4, CFAP210, CHGA, CHRNB2, CHST9, CIB1, CLDN5, CLEC11A, CNIH2, CNTFR, CNTN2, CNTN4, CPVL, CR2, CRMP1, CRYBG1, CSGALNACT1, CSRNP3, CTXN2, CWC27, CXCR4, CXorf49, CYFIP1, CYP4F11, DAPK1, DCTN4, DCX, DDX21, DDX25, DEUP1, DIMT1, DISP3, DLGAP3, DLGAP4, DLL3, DMRT3, DNAJC6, DOCK9, DRD2, DSCAML1, DTNA, DTX1, DVL3, DYNLL1, DYRK1B, DZIP3, EFNB3, EID3, ELAPOR2, ELAVL3, ELN, EMC7, ENOSF1, ENPP4, ENPP5, ENTREP2, EOGT, EPCAM, EPHB1, EPHX1, ERLIN1, ESR2, F2RL2, FAM117A, FAM163B, FAM168A, FAM184A, FAT3, FBLN5, FBN3, FEV, FGF12, FGF14, FGF17, FHOD1, FILIP1, FOLR1, FOXB1, FRRS1L, FTL, FXYD6, FXYD6-FXYD2, FYN, G6PD, GAB2, GABRB3, GAL3ST3, GAP43, GCLM, GDAP1L1, GHITM, GLA, GLRX3, GNAO1, GNPNAT1, GPAT3, GPD2, GPR143, GPR158, GPR162, GPR37L1, GPR6, GPRASP1, GPRC5B, GRAMD1A, GRIA1, GRIK3, GRIK4, HCN4, HDAC6, HECW1, HFM1, HHIP, HMGCLL1, HMOX1, HPCAL4, HPD, HRH3, HUNK, HYDIN, IARS2, IDE, IER5L, IGDCC4, IGFBPL1, IGFN1, IGSF11, IKBKG, IL1R1, INSM2, IQSEC1, IQSEC2, IRAG2, JAKMIP2, JRK, KCNB1, KCNB2, KCNC1, KCNH7, KCNIP3, KCNJ6, KCNK4, KCNMB4, KCNN1, KCNT2, KCTD16, KDM4D, KIRREL3, KLF4, KLHDC8A, KLHL13, KLHL29, KPNA7, KRTAP5-5, KSR2, KYNU, LCK, LHFPL1, LHFPL5, LINGO2, LRCH2, LRRC4, LRRC9, LRRN1, LZTS3, MAFG, MAGEE2, MAGI2, MAP6, MAPK10, MARCHF11, MARCHF9, MEGF11, MGAT3, MKRN3, MLKL, MLPH, MMEL1, MMP24, MOCOS, MORN1, MORN5, MSI1, MTHFD2L, MTMR7, MYL12B, NACAD, NECAB2, NEFM, NELL2, NEURL1, NFASC, NFKB1, NHSL2, NKAIN1, NKAIN2, NOB1, NOL4, NOP10, NOSTRIN, NQO1, NRXN1, NRXN3, NSG2, NTF3, NTMT1, OCA2, OGDHL, OR13A1, OR9A2, OSGIN1, PACSIN1, PAIP2B, PAX5, PCDH17, PCDH8, PCLO, PCSK1N, PDE1A, PDE6B, PEX5L, PGBD5, PIPOX, PLD5, PNMA2, POU2AF1, POU2F2, POU4F1, POU6F2, PPFIA3, PPM1E, PPP1R16B, PPP2R2C, PRDM16, PRDX3, PRR36, PSD, PTGR1, PTPN12, PTPRD, PTRH1, PURG, RAB11FIP4, RAB26, RAB5IF, RAB6B, RAB9B, RAP1GAP2, RASGEF1B, RCAN2, REEP1, RIC3, RIN1, RIPOR2, RNF150, RNPEP, RRAGD, RTL4, RUNDC3A, RUNDC3B, RUNX1T1, S100A11, SALL2, SBK2, SCG3, SCGN, SCN2A, SCN3A, SCN8A, SCRT1, SDK1, SEC14L1, SEC14L5, SEC22A, SEC23IP, SELENOV, SEMA5B, SEMA6A, SEPTIN3, SERPINB6, SERTM1, SESN3, SEZ6, SHC1, SHC2, SHD, SHLD2, SIAH3, SIX6, SLAIN1, SLC16A3, SLC25A42, SLC34A2, SLC45A2, SLC4A8, SLC7A11, SLC7A14, SLC7A4, SLCO1A2, SLIT1, SMIM15, SMIM8, SMPD3, SNAP91, SNRPF, SORBS1, SORT1, SPHK1, SPOCK2, SPON1, SPPL2C, SPTB, SRGN, SRRM3, SRSF12, SRXN1, ST18, ST6GALNAC5, ST8SIA2, STK32A, STK33, STMN2, SUCLG2, SULF1, SULT4A1, SVOP, SYN1, SYNGR1, SYP, SYT14, SYT7, TAF9, TAGLN3, TAS2R39, TBK1, TCEAL5, TCIRG1, TDO2, TENM1, THAP4, TIMP1, TKT, TLCD3B, TLX1, TMCC2, TMEFF1, TMEM108, TMEM126B, TMEM170B, TMEM25, TMOD2, TMSB15B, TNFRSF10B, TNFSF9, TNIP3, TOR3A, TRIM36, TRIM67, TRPT1, TSHR, TSPAN11, TSPO, TTC23L, TUBB2B, TUNAR, TUSC3, TUT1, TXLNB, TXN, UGDH, UNC5A, UNC79, USP11, USP30, USP49, VANGL2, VEGFB, VSIG10L, VSIG2, VWA5B2, WDR36, WDR86, WIZ, XKR7, YPEL4, ZBTB12, ZBTB18, ZBTB22, ZBTB8B, ZDHHC22, ZFP3, ZIK1, ZNF157, ZNF208, ZNF253, ZNF292, ZNF396, ZNF415, ZNF420, ZNF43, ZNF439, ZNF491, ZNF493, ZNF506, ZNF529, ZNF549, ZNF559, ZNF559-ZNF177, ZNF560, ZNF607, ZNF610, ZNF627, ZNF66, ZNF665, ZNF676, ZNF682, ZNF708, ZNF714, ZNF727, ZNF737, ZNF738, ZNF793, ZNF829, ZNF853, ZNF875, ZNF98, ZSCAN31, ZSWIM3
